Paper: PMC12807750
Source: Rummagene, which extracts columns of genes from supplementary tables. Genes are given as human symbols even where the study used another organism, and not in the table's order.

Column: gkaf968_supplemental_file.docx-1-Gene_symbol
Genes (10): SERPINE2, HSPA1A, HSPA1B, VEGFA, PRNP, SLC2A3, HMOX1, MT1F, MT2A, GAPDH
